Gene lists read by software from the paper's tables and supplementary files (Rummagene). Names were converted to human gene symbols, whatever the organism studied; row order is not kept.

Genes (64): S1PR3, DTX3, SOX9, CDK3, CUL3, NKAP, NOTCH2NLC, APP, YJEFN3, MFNG, ATRNL1, RIPPLY2, BCL6, PSENEN, SNAI2, BMP7, PDCD10, LLGL1, JAG1, HES5, CFAP58, POFUT1, HOXD3, NOTCH1, CDK6, GATA5, NR0B2, METTL3, MIB1, NOTCH3, CNTN6, CNTN1, AKT1, GSX2, SIX1, SNED1, CCN3, ARRDC1, EPN1, NRARP, PRKCI, SNW1, IL6ST, ENHO, NOTCH2, NOTCH2NLR, GATA2, CDH6, DLK1, SYNJ2BP, APH1B, DTX3L, NOTCH2NLA, AGXT, NOTCH4, NOTCH2NLB, AAK1, NEURL1, RITA1, POSTN, DLX2, BMP2K, PRAG1, DLK2
Column: 12885_2023_11545_MOESM1_ESM.docx-3-Genes
Caption: LFNG, MFNG, and RFNG in predicting Overall Survival (OS), disease-specific survival (DSS), disease-free interval (DF**I**)  Supplementary Material 1

Genes (65): HNF1B, SLC35H1, NOD2, MECP2, DLL1, DLL3, ATOH1, WWP2, GRIP2, ASCL1, BEND6, ADAM17, NIBAN2, SRC, WNT1, SBNO1, SREBF2, NCSTN, LLGL2, NCOR2, MAML1, RBM15, FBXW7, MAML3, MAML2, TSPEAR, ANGPT4, MESP1, ITGB1BP1, ANXA4, NR1H4, TMEM100, HES7, DLX1, PLN, YAP1, TRAF7, TGFBR2, PGAM2, NEUROD4, ZNF423, CEBPA, ETV2, TSPAN5, TCIM, CDKN1B, FGF10, HIF1AN, IL17A, FOXC2, MAGEA1, PTP4A3, IL2RA, WDR12, TIMP4, DTX2, FOXC1, RMP64, DTX4, DTX1, CCNC, TGFB2, ADAM10, SORBS2, MINAR1
Column: 12885_2023_11545_MOESM1_ESM.docx-4-Genes
Caption: LFNG, MFNG, and RFNG in predicting Overall Survival (OS), disease-specific survival (DSS), disease-free interval (DF**I**)  Supplementary Material 1

Genes (61): HEYL, TM2D3, ONECUT1, STAT3, ZMIZ1, POGLUT1, IFT172, SBNO2, KIT, GMDS, HEY2, NRIP2, TSPAN14, NLE1, EGFL7, MIB2, YTHDF2, EPN2, KRT19, SUSD5, MINAR2, JAG2, DLL4, NEURL1B, PSEN1, MEGF10, SPEN, DNER, KCTD10, FOXA1, ROBO2, RFNG, MESP2, CHAC1, PSEN2, HES1, SNAI1, BMP2, TSPAN15, APH1A, LFNG, CBFA2T2, KCNA5, TP63, SEL1L, ROBO1, HEY1, RBPJ, PERP, GALNT11, GOT1, SLC35C1, IFT74, NOS3, ZBTB7A, ARRB1, CD46, GAS2, MMP14, TBX2, NFKBIA
Column: 12885_2023_11545_MOESM1_ESM.docx-5-Genes
Caption: LFNG, MFNG, and RFNG in predicting Overall Survival (OS), disease-specific survival (DSS), disease-free interval (DF**I**)  Supplementary Material 1

Paper: PMC10626706
